Gene lists read by software from the paper's tables and supplementary files (Rummagene). Names were converted to human gene symbols, whatever the organism studied; row order is not kept.

Genes (557): REG1A IDO1 PPBP SINHCAF HSP90AB1 CCL8 PI3 SATB1 ACKR1 MT-CO3 BMP5 NACA TIMP1 HSPH1 MT1E LAMA3 MT-ND1 IFI6 FHL2 PPA1 EMP1 MMP12 HECW2 ACTB CTSZ ID1 KRT10 TNC SERPINF1 REP15 XAF1 FRZB ITM2C APLP2 BIRC3 CTSL SPINK1 PRCP RPL21 IRF4 CLEC4E COL10A1 CEACAM1 SYNPO2 FPR1 CD55 EPCAM MT-ND4 LAMA4 TP53I11 RPS3A ADAMTS2 HMGB1 EDEM3 NNMT TPM1 STC1 NID2 MT-ND2 S100A11 FABP5 LBH TBC1D4 RFLNB ANKRD28 IL1RN MADCAM1 CNOT1 MSL1 HSD17B2 C1QA CD9 MUCL3 PLIN2 FBLN2 SDS GGH CD74 GAS1 JUN SCARA5 H1-2 MMP13 AHNAK MYH11 H3C8 CALM1 MFGE8 RRM2 BGN ACP5 CTSC CD1C AREG CCL2 COL11A1 SPRY4 OLFM4 MT-ATP8 ISG15 CARD16 NUB1 AQP3 IER2 EFNB2 SLC40A1 OTULINL DNAJA1 CFD IVNS1ABP VCAM1 DEPP1 SAMD9L HMGB2 CD36 HSPA8 GLO1 CYP1B1 TNFRSF17 DUOX2 EDNRB IGF1 IER3 SMC4 LDHB AIF1 ANGPT2 CCL11 CXCL5 PTTG1 PLPP1 POSTN H4C3 CEMIP CENPE HCST GPR34 FTL LCN2 HSPG2 CA2 MYOCD ITGA8 TM4SF4 FBLN5 SH3BGRL3 CD163L1 SPP1 HSPA6 SELENOP DSE MMP1 L1TD1 HMGCS2 AGT LUC7L3 WFDC1 BMP2 CSTA HERPUD1 THBS1 PDK4 OCIAD1 ENAM TSC22D3 CLCA1 SELP ACTA2 VCAN CCL13 ADAMTS1 TCIM COX6A1 GAPDH MFAP5 PDIA3 THSD7A PSMA7 FBN2 HES1 CFH S100A8 CAB39L SELE IL24 JAML DIO2 A2M FAP BTG2 CCL18 MT1G TSPAN13 TRIM31 TCL1A CCR7 FILIP1L NUDT4 PTGS2 SPINK4 FAM241A CTHRC1 STAB1 JCHAIN AGR2 PFN1 C12orf75 TACSTD2 EFEMP1 CKB LY75 GREM1 GJA5 MIEN1 CXCR4 RPS19 FOS VSTM2A CXCL10 RGS1 GLRX COL4A1 FDCSP HSP90AA1 TSPAN8 CD69 MANEA PILRA CMAS TTYH3 DNAJB4 LCN15 POMP SRGN CXCL2 MT-CYB DST PXDN IL7R ACSL4 RBP7 MUC5AC IGFBP5 ITM2B MUC2 DERL3 ENPP2 RARRES1 ADGRG6 SLC38A1 MNDA TLL1 MUC5B H2AC14 ITGA2 ID3 CYP3A5 RPS27 FABP1 NPC2 FAM13C F3 RGS5 APOD TNFSF10 ADAM28 PECAM1 FSCN1 TREM1 KIF11 THBD SUCLA2 PIGR MAP1B TUBA1B VWA1 TUBB BAZ2B COL3A1 MALT1 NLRP3 CXCL1 COXFA4 CST7 MYLK ASPN CEACAM6 CSF2 RPLP0 CAV1 PKIB CD52 LCP1 HSPE1 ADH1B HHIP S100A12 FAM13A ADAMTS9 ATF3 CKAP2 SLC26A3 MYADM MMRN1 TTC3 DNAJA4 ACTG2 LAMP3 GNE SERPINE1 H1-3 APOC1 CEACAM5 KRT17 TRPA1 P2RY14 REG3A FLT1 MYL9 MT-ND3 MDM2 CLIC3 C1QC LIFR CXCL3 MEST S100A4 VIM AQP9 PPP1R12B KCNE3 RAB11A GJA4 CD1E RRBP1 STMN2 CXCL12 TMSB4X TFPI HAPLN1 IRAG2 S100B CCL22 PLAUR TCN1 DLGAP5 SOX4 PRAC1 H1-4 MS4A1 NFKBIZ RGCC DNAJB1 HSPA1B RPL23A CDK1 FCER1A FCGBP MX1 JUNB TNFRSF11B BDKRB2 PLN ZFP36L2 CCL19 NFKBIA MX2 RIPK2 ABI3BP APOBEC3A FHL1 HLA-DRB1 PDGFRA FXYD3 GSTP1 ZRANB2 CTSD EDIL3 PAPPA2 DNAJC15 TYMS APOE HSPB1 SLC16A7 PTGDS DUSP4 COL1A1 ZFAND2A SOX6 KCNMB1 ANLN GZMB PLAC8 CST1 RPL18A COX7B PDGFD LYZ PCNA G0S2 H2AZ1 ANKRD36C CSF3 FN1 SAT1 SULF1 CCL3 TOP2A PLA2G2A NSG1 GPX3 HLA-DRA MT-CO1 IL1B NUCB2 DMKN CNN1 MUC17 IL1R1 ATP1B1 SFRP4 RPS3 SGK1 FCN1 NDUFA12 PTPN1 RIGI CXCL14 RETN RASD1 CCL20 PLVAP MUC1 HSPA1A ST6GALNAC1 SYTL2 S100A9 DNASE1L3 PLAT UGCG COL4A2 NUSAP1 IFI44L TXN MMP10 STMN1 SFRP2 IFITM3 CISD1 IFIT2 MUC4 COL1A2 KCTD12 H1-5 RGS16 EREG ALDH1A1 GIMAP7 RNASE1 MT-ND4L VNN1 DMBT1 PPP1R15A REG4 CENPF APOA2 PCLAF IFI44 ACKR3 ALOX5AP TFF1 S100A6 MT2A ABCA8 ATP5F1B NPDC1 CCND2 ARL15 RSAD2 ADAMTS5 ESM1 TFPI2 CXCL11 WNT4 CPS1 TNFAIP3 PLCB4 LGALS2 ICAM1 HSPD1 CTTN H3C2 LPAR6 F13A1 SPARCL1 CHI3L1 XBP1 IGFBP3 UBE2C DAPP1 APLN CLU SEC24D CXCL8 PPP1R1B SERPINA1 EGR1 LIPA LPP ADIRF NDUFA1 SLCO2B1 CSTB BAG3 C1orf162 ZFP36L1 HMGN2 LILRB5 PDGFB TXNIP IFIT3 CXCR3 MT-CO2 MT-ATP6 MMP3 GPNMB VAV3 ADAMDEC1 IL22RA2 CTSB TGFBI LGALS3 C1QB IL3RA TAGLN PPFIA1 NRG1 TFRC RPL31 CPE COL9A1 COL15A1 DAB2 IFIT1 DUSP5 MKI67 CEACAM7 EEF1A1 FTH1 MEOX1 KIF20B ASPM MAF IL33 THBS2 TM4SF1 SLC26A2
Column: 42003_2023_4441_MOESM5_ESM.xlsx-Sheet1-gene_id
Caption: the subclusters of 5 of the 9 major clusters are also given (Supplementary Data **3**)  Supplementary Data 3

Paper: PMC9870908
